Source: Rummagene, which extracts columns of genes from supplementary tables. Genes are given as human symbols even where the study used another organism, and not in the table's order.

Genes (285): ADAR AEN AFAP1 ALDH3A2 ANGPTL4 ANGPTL6 ANXA1 ANXA13 AP1M2 APOL2 APOL6 AQP3 ATF5 B2M B4GALT1 B4GALT5 BATF2 BCL2A1 BCL9L CA8 CASP4 CBX5 CCL5 CD55 CD74 CD99L2 CDCP1 CEBPB CEBPD CFLAR CHD3 CIMAP1B CITED2 CITED4 CLDN1 CMPK2 CNP CNTN1 CSF1 CSRNP1 CSRP1 CTSL CXCL10 CXCL11 DDB2 DDX60 DDX60L DHX58 DTX3L DUSP5 DYNC2I2 EFHD2 EHD1 EHD2 EHD4 EIF2AK2 EIF3L EIF4B EPHA2 EPHX1 ERMP1 ETFB ETV3 ETV4 EXT1 FA2H FBXO17 FGF2 FGL1 FNDC3A FXYD2 G0S2 GBP1 GBP3 GFPT2 GPRC5A GPRC5B GPX3 GRB10 GRINA H1-0 HAPLN3 HCAR2 HCFC1R1 HELZ2 HERC5 HES4 HILPDA HIP1 HIP1R HMGB3 HP1BP3 IDH2 IER5 IFI16 IFI30 IFI35 IFI44 IFI44L IFI6 IFIH1 IFIT1 IFIT2 IFIT3 IFIT5 IFITM2 IFNL1 IGF2 IGFBP1 IL11 INA INS-IGF2 INSL4 IRAK2 IRF1 IRF7 IRF9 ISG15 ISG20 ISYNA1 ITGA2 ITGA5 ITGB4 JAG1 JUNB KLF4 KLF6 LAMC2 LAMP3 LAP3 LGALS3BP LGMN MAGED1 MALL MAP2K3 MARCKSL1 MCL1 METRNL MFSD12 MLKL MOV10 MRC2 MSC MT2A MX1 MX2 MXD1 MYD88 NAMPT NAPA NCOA7 NDUFV1 NFE2L3 NFKB1 NFKB2 NFKBIA NFKBIE NFKBIZ NINJ1 NIPSNAP1 NLRC5 NMI NT5C3A NUAK2 NUB1 NUPR1 OAS1 OAS2 OAS3 OASL OGFR OPTN OSGIN1 OSMR PAFAH1B3 PARP10 PARP12 PARP14 PARP9 PCDH9 PDGFRL PDLIM7 PIR PLAU PLAUR PLEKHA4 PLOD2 PLSCR1 PMAIP1 PML PMVK PNP PNPT1 PNRC1 PODXL PPA1 PRKCA PRKD2 PRKDC PSMB10 PSME1 PSME2 PYCR1 RAB24 RAP1GAP RASSF5 RBCK1 RELA RELB RFLNB RHBDF2 RHCG RHEBL1 RHOB RIGI RND1 RNF19B RNF213 RPL23 RPL3 RPL5 RRAD RRBP1 S100A11 SAMD9 SAMD9L SAMHD1 SAR1A SBNO2 SCARB2 SCO2 SDC4 SEMA4B SERPINB9 SERPINE1 SHFL SLC12A2 SLC15A3 SLC22A3 SMOX SMTNL1 SNURF SOCS3 SP100 SP110 SPDEF SPHK1 SQOR SRGN SSU72 STAT1 STAT2 TDRD7 THEMIS2 TM4SF20 TMEM256 TNFAIP1 TNFAIP3 TNFRSF1B TNFSF10 TNIP1 TNNT1 TRAF1 TRAFD1 TRANK1 TRAPPC6A TREX1 TRIM14 TRIM21 TRIM38 TRIM5 TRIM56 TRIM8 UBA7 UBE2L6 UBE2Z UCP2 USP18 WARS1 XAF1 ZC3HAV1 ZFP36 ZFP36L2 ZNFX1 ZYX
Column: pone.0173058.s003.xlsx-Supplementary_Table_1-Gene_symbol
Caption: **S1 Table**  List of influenza A virus-induced DEGs which was not altered by lariciresinol-4-β-D-glucopyranoside treatment.The expression of these genes was altered at least fold change ≥ ± 1.5 and p-value < 0.05.(XLSX)  Click here for additional data file

Genes (136): ABCC2 ADORA2A AKR1B1 AKR1B10 AKR1C1 AKR1C3 ALDH1A1 ALDH3A1 APOL1 ASS1 ATF3 BBC3 BIRC3 BST2 C1QL1 C1QTNF1 C1R C1S C3 C5orf15 CCL2 CCL20 CCL3 CD38 CD40 CD68 CDC42EP4 CDKN1A CEACAM1 CLDN4 CMTM4 COL4A1 COL4A2 COXFA4L3 CPLX2 CSF3 CTSS CX3CL1 CXCL1 CXCL2 CXCL3 CXCL5 CXCL8 CYP2S1 DKK1 DLL4 DUSP1 EBI3 EFNA1 ELF3 EREG FOSL1 FSTL3 GADD45A GBP4 GRAMD1B HAS3 HSD3B7 ICAM1 IDO1 IFI27 IFITM1 IFITM3 IFNGR1 IFNL2 IFNL3 IGFBP6 IKBKE IL32 IL4I1 IL6 INSL4 JUN KCNK1 KLK10 KRT17 LAMB3 LCN2 LGALS9 LTA4H LY6E MAFF MAP2K2 MAP3K8 MDK MUC1 NECTIN2 NPTX1 NR0B1 NTS PABPC1 PDZK1IP1 PGAM1 PIK3AP1 PLAAT4 PPP1R15A PSMA6 PTGES RARRES1 RHOG RHOV RSAD2 RTP4 S100A4 SAA1 SAA2 SAT1 SCD SERTAD1 SLC16A3 SLC2A6 SLC39A8 SLC71A1 SNRPN SOD2 STAT5A STING1 TAC3 TGM2 THBD TMBIM1 TMEM132A TMEM62 TNFAIP2 TNFRSF12A TRIM22 TRIM25 TSKU TYMP USF1 VANGL2 VAT1 VTN ZBTB32 ZC3H12A ZNF385A
Column: pone.0173058.s006.xlsx-Supplementary_Table_4-Gene_symbol
Caption: Fig 4A–4D and **S4 Table**  List of influenza A virus-induced DEGs, which were directly regulated by lariciresinol-4-β-D-glucopyranoside treatment.The expression of these genes was altered at least fold change ≥ ± 1.5 and p-value < 0.05.(XLSX)  Click here for additional data file

Genes (140): ACAT2 ACTN4 AGR2 AKR1C2 ALDH2 AMIGO2 ANKRD11 ANXA4 ARL5B ASNS ATF4 AXL BEX2 C11orf68 C12orf75 CA12 CARS1 CCDC85B CCND3 CD24 CDH1 CEBPG CHP1 CLDN2 COL5A2 CP CYB5B CYBA CYP1B1 CYP24A1 DBI DCXR DDIT3 DDIT4 DHCR24 DHCR7 DHRS2 DYNLL2 EBP EGR1 EIF4EBP1 EMP3 F2RL1 FADS1 FADS2 FASN FDFT1 FDPS FGA FGB FGG FN1 GADD45B GJA1 GLRX GOT1 GPX2 GRAMD1A H2AC6 H2BC11 HEATR9 HMGA1 HMGCS1 HPGD HSPA8 ID1 IER5L IGFBP4 IGFBP7 JUP KHNYN KLF2 KRT18 KRT19 KRT8 KRT81 KYNU MAFG MAP1LC3B MCM5 MCM7 MID1 MID1IP1 MKNK2 MMP7 MSMO1 MTHFD2 MUC5B MVD MYL12B NDUFV2 NIBAN2 NNMT NPY4R NR4A1 OGA PCED1B PCK2 PCSK9 PDLIM1 PDLIM5 PFKFB3 PGD PHGDH PLA2G4A PLEC PLXND1 PNPLA2 POLR2A PON2 PRNP PROCR PRSS23 PSAT1 PTGS2 SDF2L1 SESN2 SLC1A5 SLC3A2 SNAP25 SPTSSA STC2 SUSD2 SYNGR2 TALDO1 TERF2IP TGFBI TIPARP TK1 TMEM156 TMEM97 TMSB4X TNS3 TNS4 TPM1 TRIB3 TRNP1 UBALD2 VASN WNT7B
Column: pone.0173058.s009.xlsx-Supplementary_Table_7-Gene_symbol
Caption: **S7 Table**  List of emerging DEGs altered solely by lariciresinol-4-β-D-glucopyranoside treatment.Genes expression altered fold change ≥ ± 1.5 and p-value < 0.05 were considered as emerging DEGs, but not in accordance with the criteria in virus-infected group (CV).(XLSX)  Click here for additional data file

Paper: PMC5342222
